Gene lists read by software from the paper's tables and supplementary files (Rummagene). Names were converted to human gene symbols, whatever the organism studied; row order is not kept.

Genes (30): NUCLEOLIN, SLC5A7, ECD, ZBTB14, CBX4, CD96, RNF215, PLAAT1, SLAMF6, PDGFA, MADCAM1, CLSPN, ITGA2B, MMP17, PTGDS, PLN, LAMB1, CCR2, PCGF6, PPP1R16B, LAMA3, CDK5, MFAP2, RTN4RL2, FAM171A2, NECAB1, ZNF683, SPMAP1, LRRC2, AMER1
Column: 41392_2023_1511_MOESM2_ESM.xlsx-E6b_Regulatory_unit_top_genes-Unnamed_1718
Caption: to various clusters using well-established sets of marker genes (Fig. 3c and Supplementary Data **1**)  Supplementary Data 1

Genes (43): C2CD4D, TMEM38A, ZFP41, SLC25A29, DENND4B, COL7A1, COG8, RNF125, GNG2, NRL, SOX5, TBL3, ARHGEF18, ZNF174, DLX5, RASA4, CCDC34, USPL1, CACNA1H, ZNF85, RAD17, RUFY4, POU2F3, PARD6A, DCUN1D2, ST3GAL5, ZNF507, PUS3, PNMA8A, ZCCHC14, ZNF320, PPP1R16B, TAF6L, PVALB, ZNF747, RUMY4, SOBP, NOL9, CAPN11, ZNF429, LPAR1, PUS10, RAB11FIP3
Column: 41392_2023_1511_MOESM2_ESM.xlsx-E6b_Regulatory_unit_top_genes-Unnamed_1719
Caption: to various clusters using well-established sets of marker genes (Fig. 3c and Supplementary Data **1**)  Supplementary Data 1

Genes (40): PRSS22, IQUB, ATP6V1G3, COXFA4L3, SAMM50, SMIM10, CD40LG, KLHDC7A, TNFRSF10D, AGPAT1, FCGR2B, CYP2C18, CD8B, ZNF143, NPIPB6, PAGE5, EXTL3, TNS2, TNNC2, TRIM62, ZNF155, TCTN3, SOX15, CTSH, HTN3, SPATA2, GIN1, SIT1, SIGIRR, PRPF40B, TASP1, RPUSD2, RUMY3, MAF, HSD11B2, MAGEH1, LLGL1, TNFRSF18, GABRB2, TMEM53
Column: 41392_2023_1511_MOESM2_ESM.xlsx-E6b_Regulatory_unit_top_genes-Unnamed_1720
Caption: to various clusters using well-established sets of marker genes (Fig. 3c and Supplementary Data **1**)  Supplementary Data 1

Genes (38): SOX5, SLC4A7, H1-4, ZNF708, IGSF21, PEAR1, PRAC1, NDUFAF7, FCN1, CPA4, TTI2, H3-7, S100A12, ANK1, TNNT3, APOD, FYN, PROX2, MBTD1, PHLDA2, ZNF366, HBS1L, RASSF9, ZNF141, F2R, LGALS7, PAPPA, CMC1, FAM193A, ZNF143, RAB23, CFP, CARD9, PRB2, PTH2R, ACTL10, ZNF841, EEF2KMT
Column: 41392_2023_1511_MOESM2_ESM.xlsx-E6b_Regulatory_unit_top_genes-Unnamed_1721
Caption: to various clusters using well-established sets of marker genes (Fig. 3c and Supplementary Data **1**)  Supplementary Data 1

Genes (35): ARMC7, TRAPPC11, PTPRM, SLC4A7, CENPP, KIF7, SPIN2B, HK1, RCBTB2, RBMS3, PDPR, GART, XYLT2, ZFYVE1, CCDC9, POLRMT, ASAP3, MARS2, MESP2, TRIM45, CLSTN3, UTP15, AKT1S1, NUDT16, ABRAXAS1, R3HCC1L, TAB1, SULT1E1, LY9, RAB11FIP3, ZNF282, GTF2IRD1, ZNF594, ABHD10, ROGDI
Column: 41392_2023_1511_MOESM2_ESM.xlsx-E6b_Regulatory_unit_top_genes-Unnamed_1722
Caption: to various clusters using well-established sets of marker genes (Fig. 3c and Supplementary Data **1**)  Supplementary Data 1

Genes (42): MEX3A, ABITRAM, RTKN2, FHOD3, CCR5, MYL5, C8orf34, CUL1, ZNF571, USP9Y, LY9, ODF2L, NCS1, RASSF9, GALNT18, SPATA24, FBXL13, MMRN2, ARNT, TEX9, C11orf65, MED12, SCRN1, ANXA2R, PPP1R1A, SLC27A6, H2BC5, GTF2H2, PPP2R3B, ZNF609, PAQR7, RBM43, ZNF484, TRPM7, DACT2, GDI1, ENPP2, AMMECR1L, CRYBG3, NID1, USP51, AGER
Column: 41392_2023_1511_MOESM2_ESM.xlsx-E6b_Regulatory_unit_top_genes-Unnamed_1723
Caption: to various clusters using well-established sets of marker genes (Fig. 3c and Supplementary Data **1**)  Supplementary Data 1

Genes (43): ELAPOR2, PCGF3, SYNM, CCDC137, EPHB4, PRR5, TMEM79, PGGHG, RNF208, ZNF785, TMEM86B, LRRC40, KYAT1, CCDC7, CDKN1A, GAB2, GRIP1, FRMD4B, FBXO31, ZNF765, ERMAP, BORCS5, C21orf91, SMPDL3B, ZNF582, PEX12, TOMM70, ATXN7L2, ZNF112, SAMD1, DPYD, PIK3R2, RPRD1A, GNB1L, LARP4B, AMER1, DACT2, EDC3, SMAD3, NFYB, LSM14B, ZNF736, ATP6V1E2
Column: 41392_2023_1511_MOESM2_ESM.xlsx-E6b_Regulatory_unit_top_genes-Unnamed_1724
Caption: to various clusters using well-established sets of marker genes (Fig. 3c and Supplementary Data **1**)  Supplementary Data 1

Genes (41): MOB3C, MYL5, ANTXR2, PHETA2, NPAS2, ZNF587B, PLCD3, ABHD17C, TMEM238L, THRB, HOPX, SLC35G2, AQP6, TNF, PRDM8, ZBTB8A, AP3M1, S100A16, GGACT, RINT1, PRMT9, BOK, HPDL, BCAT1, TSPAN5, AMPD1, TVP23C, CHST2, EPHB2, SUCLA2, ZBED8L, CDK3, CNEP1R1, TMEM63C, SNX8, SWSAP1, TFF1, SPINK7, ZIC5, P3H2, CARM1
Column: 41392_2023_1511_MOESM2_ESM.xlsx-E6b_Regulatory_unit_top_genes-Unnamed_1725
Caption: to various clusters using well-established sets of marker genes (Fig. 3c and Supplementary Data **1**)  Supplementary Data 1

Genes (48): ANXA2, PSMB10, RIPK2, NMI, RAPGEF3, GBP1, S1PR5, PPP1R1A, PGAM2, GBP5, EBF1, LAP3, CORIN, IFI35, FDCSP, TFPI2, C1QTNF1, ALDH1L2, IFITM1, OAS1, CPNE8, IFIT1, CD200, ELOVL7, IRF7, CDC42EP3, IRAK2, PIMREG, PEAR1, UBE2L6, PSMB9, NTRK1, HENMT1, TACSTD2, MYL12A, DNAJB11, ITM2B, SPON2, ZNF616, GBP2, TIFA, EDN2, FPGT, NPR1, APOL4, RAB3C, ATG4C, FAM111B
Column: 41392_2023_1511_MOESM2_ESM.xlsx-E6b_Regulatory_unit_top_genes-Unnamed_1726
Caption: to various clusters using well-established sets of marker genes (Fig. 3c and Supplementary Data **1**)  Supplementary Data 1

Genes (37): TRMT11, ICAM1, FSIP1, CAGE1, L3MBTL1, TF, ANKRD46, CNIH3, FAM110A, CALML3, FMNL3, NSUN4, GSE1, ZSCAN31, RAP1GAP, NOM1, ITGAL, UMODL1, TNK1, IFIT2, C17orf107, SPATA2L, FGF11, BCOR, LDB3, NKAIN2, OAS2, GNPDA2, ZNF605, CCR1, TLR7, CHST3, RGS5, TCEAL2, GEMIN4, SLC8B1, S100A12
Column: 41392_2023_1511_MOESM2_ESM.xlsx-E6b_Regulatory_unit_top_genes-Unnamed_1727
Caption: to various clusters using well-established sets of marker genes (Fig. 3c and Supplementary Data **1**)  Supplementary Data 1

Genes (35): PCBP4, METTL4, MRC2, CHRNA5, CCDC3, VAV3, IL22RA1, NLRC5, KANSL2, SLC4A7, TRRAP, ZNF497, CA12, PDE10A, NOL3, RPA1, DIP2B, ZNF784, C1orf198, APOL3, BTBD8, ZMYM1, ZNF860, NAT10, PWP2, ATF3, RAB26, WNT3A, ACOT11, METTL18, PPM1F, RNF17, DRC2, PINLYP, CHKB
Column: 41392_2023_1511_MOESM2_ESM.xlsx-E6b_Regulatory_unit_top_genes-Unnamed_1728
Caption: to various clusters using well-established sets of marker genes (Fig. 3c and Supplementary Data **1**)  Supplementary Data 1

Genes (42): SYT15, RFXAP, TEPSIN, NUDT10, MED23, DST, SENP7, SEMA5A, HGD, DCHS1, TMEM43, PRKAR1B, FAM167B, LMCD1, SLC39A14, YAP1, SKIC3, PKNOX2, WNT10A, GTF2F2, DNAJC24, PJA1, TCEANC, TMEM45A, CYGB, H2AC7, PALB2, DDX39B, TSPAN18, SLC7A1, SLC9A6, ZNF672, PAQR7, ZFY, ACAP1, RRS1, TMEM220, WFDC3, ZGPAT, NLRP12, POLR3F, F11
Column: 41392_2023_1511_MOESM2_ESM.xlsx-E6b_Regulatory_unit_top_genes-Unnamed_1729
Caption: to various clusters using well-established sets of marker genes (Fig. 3c and Supplementary Data **1**)  Supplementary Data 1

Genes (41): POLR3F, POSTN, ELN, COG5, WNT4, FANCL, CALHM6, ARK2N, INTS9, FAAP24, PIK3R6, WDR48, FASTKD2, SLC30A7, HNRNPA1L2, THAP6, PTPRM, PIM1, TAGAP, USP44, ZNF585A, CLASP2, S100A5, CIITA, PLS3, IRS1, ZMYM6, RDH11, PLCXD3, DMTF1, ETV5, JAKMIP2, TMTC4, CYFIP1, SFTPA1, MT1F, ZNF646, CA11, PEF1, CARD11, FAM20A
Column: 41392_2023_1511_MOESM2_ESM.xlsx-E6b_Regulatory_unit_top_genes-Unnamed_1730
Caption: to various clusters using well-established sets of marker genes (Fig. 3c and Supplementary Data **1**)  Supplementary Data 1

Genes (36): CEP135, ZNF213, TBX1, HMGN5, BIN3, AIFM1, DEFB124, PRR12, IFNG, SKA3, HHEX, DOK4, KCNJ14, TLR9, POSTN, ZNF397, PPP1R9A, ACTR5, ZNF777, PRF1, KCNIP1, CLEC2D, MMGT1, PLCB3, PDIK1L, DUS3L, NAA35, KCNN3, C1QTNF2, ALDH1L2, ADAT2, KIFC2, BANK1, SNPH, BCL2L11, ZBTB24
Column: 41392_2023_1511_MOESM2_ESM.xlsx-E6b_Regulatory_unit_top_genes-Unnamed_1731
Caption: to various clusters using well-established sets of marker genes (Fig. 3c and Supplementary Data **1**)  Supplementary Data 1

Genes (36): LCN12, HLTF, STXBP2, TPSAB1, SLC18A2, HSPD1, FHIT, SLC25A43, JPH1, MS4A2, FPR2, RNF43, UACA, HNRNPA1L2, CALCRL, TMEM100, RPS17, EPSTI1, SERPINB10, MELTF, CIMIP5, AAR2, VWDE, MEGF6, NOVA2, ZNF587B, NLN, ZNF423, AMN1, CXCL5, LDAF1, ASIC3, ATP6V1E2, ACOT11, PAQR4, P2RY1
Column: 41392_2023_1511_MOESM2_ESM.xlsx-E6b_Regulatory_unit_top_genes-Unnamed_1732
Caption: to various clusters using well-established sets of marker genes (Fig. 3c and Supplementary Data **1**)  Supplementary Data 1

Genes (38): TRIM23, ANKH, ZNF146, OXGR1, ENTPD3, OLFML2A, JCAD, LMAN1, NCBP3, KRT17, CLN8, TET3, SLC9A2, PPP1R1C, POU5F1, C1QTNF7, PTGIR, ARMCX2, KLHL12, SMARCD3, PPARGC1A, RELL1, LGALS7B, ZNF607, CASP5, M1AP, HPX, TSLIG2, ZNF865, POU5F1B, AKTIP, HECTD2, RIMS1, GOSR2, PDE5A, BKGD, MTO1, RIMS3
Column: 41392_2023_1511_MOESM2_ESM.xlsx-E6b_Regulatory_unit_top_genes-Unnamed_1733
Caption: to various clusters using well-established sets of marker genes (Fig. 3c and Supplementary Data **1**)  Supplementary Data 1

Genes (39): REDIC1, SLC22A16, SACS, PTPRT, IL33R, TEFM, ROBO3, SYDE1, OMG, HAS3, S100A2, EDN1, ARTN, CARS1, HMGA1, SLC12A2, UBE2S, TFCP2, SAA1, GADD45A, COL13A1, TCTN2, TPX2, FGFBP1, LY6G5C, UCP2, ABTB3, PPP2R5B, CCDC126, RAB38, HMGA2, MPND, RTL5, IFFO1, LAD1, FBXO15, IL36G, CDK5R1, TUBA1C
Column: 41392_2023_1511_MOESM2_ESM.xlsx-E6b_Regulatory_unit_top_genes-Unnamed_1734
Caption: to various clusters using well-established sets of marker genes (Fig. 3c and Supplementary Data **1**)  Supplementary Data 1

Genes (43): FST, MSTO1, NYAP2, SENP2, B3GLCT, MTA1, FERMT1, SLAMF7, RNF224, FLVCR1, ARFIP1, CERS6, PWP2, FAM234A, SULF1, ACSS1, ZFP30, FBXL12, ADCK1, ARHGAP42, FGFBP2, AFMID, TRNP1, ABHD2, KLHL15, TET3, SRBD1, ZNF784, SLC27A1, LRRC31, ZNF620, NARS1, ANO7, IP6K3, ANK1, AGK, P3H4, L3MBTL3, BMPR1A, MFN2, ZBTB41, LIN54, FHIP1A
Column: 41392_2023_1511_MOESM2_ESM.xlsx-E6b_Regulatory_unit_top_genes-Unnamed_1735
Caption: to various clusters using well-established sets of marker genes (Fig. 3c and Supplementary Data **1**)  Supplementary Data 1

Genes (42): MAPK11, ZC3H12A, ZZZ3, IL27, BGN, ZNF280D, RDH11, CNNM2, GABRB3, GPC3, IKBKE, PCED1A, COL1A1, MUC7, SGCE, C1orf35, GPATCH2, OXGR1, ZNF211, L3HYPDH, CSNK1G3, RIOX2, MEF2C, UQCC6, PROS1, SLC4A4, FITM1, FGFR4, EPHB2, TRNP1, CNOT6L, TTC39C, KCTD7, FLT1, RAB21, PDE6G, ZNF709, CFI, PANK4, CXCL8, FMN1, BICC1
Column: 41392_2023_1511_MOESM2_ESM.xlsx-E6b_Regulatory_unit_top_genes-Unnamed_1736
Caption: to various clusters using well-established sets of marker genes (Fig. 3c and Supplementary Data **1**)  Supplementary Data 1

Genes (41): EP300, MAP2K4, NHLRC2, THAP2, SMG1, RAB24, KMT2C, PALM, ARFGEF1, SLC25A30, ZNF615, SH3KBP1, PLCL2, FIGN, LTN1, TSHZ1, MIA3, ITPRIP, PHF3, SLAIN1, DMTF1, WWP1, TTC3, ZNF398, ZMYM4, MAP2K5, CRK, PHKA1, RLIM, NCOA3, PATL1, MYSM1, ZNF43, DDX17, C2orf42, RCOR3, ZNF638, BKGD, RBM33, FAM111A, COBL
Column: 41392_2023_1511_MOESM2_ESM.xlsx-E6b_Regulatory_unit_top_genes-Unnamed_1737
Caption: to various clusters using well-established sets of marker genes (Fig. 3c and Supplementary Data **1**)  Supplementary Data 1

Genes (41): ZZZ3, LYSMD4, ZNF549, ZBTB16, ESR1, LDOC1, SESN3, GPX2, ATG14, CAPN14, PI4KB, TEFM, ARSA, FREM2, PLAG1, PLXNC1, ITGA1, TUBGCP6, SYNC, FANCC, KIF23, RTN2, FMN1, H2AC20, BHLHE41, ALKBH6, PHF8, HOMER1, CARD6, NR2C2, HOPX, SRRM3, IRF2, DHFR2, APBB1IP, SDCCAG8, CRLF3, RPS17, KLRC2, PELO, TIPIN
Column: 41392_2023_1511_MOESM2_ESM.xlsx-E6b_Regulatory_unit_top_genes-Unnamed_1738
Caption: to various clusters using well-established sets of marker genes (Fig. 3c and Supplementary Data **1**)  Supplementary Data 1

Genes (42): ZNF394, ALDOC, GPR68, ENPP2, PTGER4, HOXA9, NXN, DLL1, TRIM21, TBC1D25, TFPI, HSPA12B, SLC2A3, CDH6, GPER1, METTL3, PNMT, RCL1, LTB, RAB11FIP5, ZNF248, LIMS2, KRT86, KCNMB3, ZNF438, TAF9B, PCDH17, IL17RD, PFAS, POMZP3, F8, NCR2, ZNF155, TMEM204, KL, MMP17, BAALC, HRC, HOXA5, RHOJ, TMOD1, IER5
Column: 41392_2023_1511_MOESM2_ESM.xlsx-E6b_Regulatory_unit_top_genes-Unnamed_1739
Caption: to various clusters using well-established sets of marker genes (Fig. 3c and Supplementary Data **1**)  Supplementary Data 1

Genes (39): ASGR1, OVGP1, SVEP1, SEC61A2, MLST8, PIKFYVE, MESP2, PSTPIP1, ANKRD16, P3H1, SHH, SFT2D3, DNAJC28, HDAC4, CRYBG3, QSER1, EPB41, ZNF425, TRPM7, MT3, PGAP2, NR4A3, CLP1, CD27, MRM3, HECW2, LGALS9B, ARMCX3, FAM13C, GOLGA8Q, ZNF687, KLHL25, IRF2BP1, ATRIP, NRSN2, FOXRED2, ZNF254, PRCD, SV2C
Column: 41392_2023_1511_MOESM2_ESM.xlsx-E6b_Regulatory_unit_top_genes-Unnamed_1740
Caption: to various clusters using well-established sets of marker genes (Fig. 3c and Supplementary Data **1**)  Supplementary Data 1

Genes (39): CCL14, CRYBG3, ZNF563, GMEB2, SRP68, ZNF236, SLC43A1, ZNF775, TTLL9, MLLT10, BRF1, ZBTB49, TLR4, B4GALT7, ARG1, TRIM62, GZF1, PROC, CCDC102B, ZNF780B, TIPE3, USP45, SP2, GNG10, TUBGCP3, NPIPA5, SENP7, TACR1, CALCOCO1, PCNX4, HDAC8, ZNF766, RNF182, ITGA10, PLCXD3, ZBTB43, TMTC1, CITED2, P2RY8
Column: 41392_2023_1511_MOESM2_ESM.xlsx-E6b_Regulatory_unit_top_genes-Unnamed_1741
Caption: to various clusters using well-established sets of marker genes (Fig. 3c and Supplementary Data **1**)  Supplementary Data 1

Genes (47): ZSWIM6, ZNF346, AMBRA1, PXK, SCAI, HMGN5, PGLYRP2, HFE, NCMAP, TLX2, PRDM8, POLR1F, PHLPP1, EIF4ENIF1, TRAM2, CEL, ZNF765, TP53RK, ELP3, RFX1, PPP1R16B, MAPK8IP2, CARNMT1, KCNJ1, PDE1C, LMF1, ICE2, APOBR, MON2, CAD, RNF139, CXCL10, MCM6, ZNF45, NRG2, SEC14L4, NCKAP5, AMDHD1, SAV1, ABCB1, GARIN5A, IGFBP5, ZSCAN29, RAP2A, ZNF860, XRRA1, VWDE
Column: 41392_2023_1511_MOESM2_ESM.xlsx-E6b_Regulatory_unit_top_genes-Unnamed_1742
Caption: to various clusters using well-established sets of marker genes (Fig. 3c and Supplementary Data **1**)  Supplementary Data 1

Genes (41): COX4I2, SFXN3, RGS5, ACKR4, TEPSIN, C1orf216, CHI3L1, IL4I1, SH2B3, FANCD2, CAMK4, ZNF236, TMEM222, KIT, SEC16B, APOC4, IKBKG, SRPX, ENHO, NHSL1, MAGI2, CPEB1, C8B, POLI, SLC35G1, PRPF4, CHI3L2, LGI4, IL37, NOP9, CXCL1, CAPN3, CRAMP1, FAM227B, TSPOAP1, DISC1, MAPK8IP1, C10orf53, GJA4, TMEM170B, MAPK8IP3
Column: 41392_2023_1511_MOESM2_ESM.xlsx-E6b_Regulatory_unit_top_genes-Unnamed_1743
Caption: to various clusters using well-established sets of marker genes (Fig. 3c and Supplementary Data **1**)  Supplementary Data 1

Genes (39): FXYD2, CHAC2, RNF175, CD19, QSOX2, E2F7, WDR75, JAG1, PTPRJ, DNAJC11, METTL1, ADGRF3, ENPP2, ZNF462, ZNF18, MIER2, ZNF736, RBL2, CDK10, SERPINA6, HELQ, NCAPH, GNAZ, AGO3, CNTNAP3, NMUR1, MIXL1, SUCO, ZNF713, NCBP3, C16orf46, KIAA0586, ACY3, DGCR8, CNPY4, CYP4V2, EIF5A2, KLRC2, FASLG
Column: 41392_2023_1511_MOESM2_ESM.xlsx-E6b_Regulatory_unit_top_genes-Unnamed_1744
Caption: to various clusters using well-established sets of marker genes (Fig. 3c and Supplementary Data **1**)  Supplementary Data 1

Genes (38): ABHD6, GXYLT2, ZSCAN9, GRAMD1C, ZNF333, NR5A2, TIMELESS, NCS1, WNT3A, DAB2IP, ZDHHC15, SOX18, NPPC, RGS3, CYP2C8, AARSD1, NEUROD2, MAP3K15, SYCE3, CCNB1, IQANK1, CYB561D2, CENPN, RIN1, CTNND2, KLHL13, SLC10A5, NHSL1, CDH7, CHDH, ZDHHC1, ZNF430, NCKAP5, ZSWIM5, LYLDT1, POSTN, RCBTB2, ALDH3A2
Column: 41392_2023_1511_MOESM2_ESM.xlsx-E6b_Regulatory_unit_top_genes-Unnamed_1745
Caption: to various clusters using well-established sets of marker genes (Fig. 3c and Supplementary Data **1**)  Supplementary Data 1

Genes (45): KPTN, NFKBIA, PRKAR1B, NME1-NME2, CLNK, AVIL, DNAJC8, SART3, ADM5, TOP3A, NPRL2, RLF, SERPINB13, GART, THEMIS, TMEM121, ZNF683, DPF1, NUCLEOLIN, FGFR4, MAMDC2, C11orf52, TAGLN, NRL, RASSF9, DNMT1, NRG2, RBFOX3, DGAT2, ZBTB2, CKB, FABP5, NPTXR, SRRM1, FLT4, NIF3L1, EMP3, MTFR2, GABPB1, URB2, ZMYM1, PENK, SNW1, MUC7, ZNF576
Column: 41392_2023_1511_MOESM2_ESM.xlsx-E6b_Regulatory_unit_top_genes-Unnamed_1746
Caption: to various clusters using well-established sets of marker genes (Fig. 3c and Supplementary Data **1**)  Supplementary Data 1

Genes (43): TUBE1, NPIPB15, ANKRD26, WNK4, ZNF571, ZBED8L, SH3BP1, TDRD1, CMYA5, AMPD2, TIPARP, TNK2, SPOCD1, C20orf202, TMEM100, SPHK2, NEB, CD244, LIN54, FBXO30, ATR, SEC14L4, CRELD1, PAQR3, ZXDC, KLHDC1, ATN1, ZC2HC1C, FMO1, SLC67A2, ST18, TRMT11, LPAR1, MUC15, PRMT9, ZNF658, USP20, DAB2IP, TNK1, ARHGEF38, DSTYK, ZNF513, NHS
Column: 41392_2023_1511_MOESM2_ESM.xlsx-E6b_Regulatory_unit_top_genes-Unnamed_1747
Caption: to various clusters using well-established sets of marker genes (Fig. 3c and Supplementary Data **1**)  Supplementary Data 1

Genes (42): NDC1, GAS7, WDR90, PAPSS2, XPO5, ZKSCAN2, ARMC9, CPXM2, MAML2, PIR, TRAF3IP3, OXGR1, BRD3OS, MXRA5, RSPRY1, TF, ABCF2, ZNF697, HDDC3, TNFRSF10D, PNRC1, ZC2HC1C, AGPAT4, DIS3L, BEST4, IPCEF1, CRTC3, EML6, LTK, PAK1IP1, ARL5B, TRPM7, PHLDA1, TRPS1, TSPYL5, PPARGC1A, OLFML2B, RANGRF, NAF1, NFXL1, SURF6, INPP5D
Column: 41392_2023_1511_MOESM2_ESM.xlsx-E6b_Regulatory_unit_top_genes-Unnamed_1748
Caption: to various clusters using well-established sets of marker genes (Fig. 3c and Supplementary Data **1**)  Supplementary Data 1

Genes (38): RGMB, DCLRE1B, GLIS2, ZNG1F, PANX1, ATF1, RO60, CARD11, LRCH1, OXSM, SLC9A2, PITHD1, CXCR6, FPGS, STK3, SPSB1, CLEC4F, POLR3G, MACC1, RAB9A, HEATR6, ZNF675, S1PR2, NFIL3, ZNF772, LENG9, FCSK, ATP8B4, PMAIP1, PLIN5, FNIP1, LAIR2, TMEM41B, ZHX2, NBPF15, ANO8, RNGTT, CLASP2
Column: 41392_2023_1511_MOESM2_ESM.xlsx-E6b_Regulatory_unit_top_genes-Unnamed_1749
Caption: to various clusters using well-established sets of marker genes (Fig. 3c and Supplementary Data **1**)  Supplementary Data 1

Genes (37): CCDC121, RGN, TNNT1, GPATCH1, ITPKA, DERL3, LAMA4, LCOR, CCL3L1, ZNF526, ZNF25, RUNDC3B, CLASRP, HPR, ZBTB16, HAUS8, GPS2, MBTPS2, GNB5, GEMIN4, GSTA3, GPAT2, ZNF214, QTRT2, MYEF2, TMEM185A, ARHGEF26, MBLAC2, NVL, TRPC6, ANKRD18A, ZNF77, HILPDA, USP43, CNRIP1, TNNI3, RNF123
Column: 41392_2023_1511_MOESM2_ESM.xlsx-E6b_Regulatory_unit_top_genes-Unnamed_1750
Caption: to various clusters using well-established sets of marker genes (Fig. 3c and Supplementary Data **1**)  Supplementary Data 1

Genes (39): PNOC, GNPDA2, CNTRL, TM2D2, LRP8, IL17A, IL18RAP, PTGIS, IGLL1, LKAAEAR1, MMP1, DHODH, CDH2, CTSW, ACKR4, ZNF136, MRE11, INSYN2B, CD69, AEN, RGS13, RASGRP1, AKAP12, PIH1D1, AFG2B, TIGIT, HDAC4, ARHGEF25, SLC35D4, SIRPG, HSD17B13, XCL1, FBXL13, HSH2D, TMEM178A, WDR12, CHD1, NGDN, KCNA5
Column: 41392_2023_1511_MOESM2_ESM.xlsx-E6b_Regulatory_unit_top_genes-Unnamed_1751
Caption: to various clusters using well-established sets of marker genes (Fig. 3c and Supplementary Data **1**)  Supplementary Data 1

Genes (39): NPM2, P2RX7, PTGDR2, ARFGAP2, B3GAT1, VTN, NSMAF, DOK3, AP3M1, VMAC, NECAB3, CANT1, COXFA4L2, C1QTNF2, COL6A2, LPCAT1, SRARP, GPHN, XYLT1, ACRBP, ADM2, LGALS9, KLRC2, BRI3, HRH2, CHRNA7, IGLON5, SBSPON, SNAPC2, SLC3A2, LMNA, LAX1, PRKAG1, STK10, RENBP, APOD, CDKN1A, LAMP1, UFL1
Column: 41392_2023_1511_MOESM2_ESM.xlsx-E6b_Regulatory_unit_top_genes-Unnamed_1752
Caption: to various clusters using well-established sets of marker genes (Fig. 3c and Supplementary Data **1**)  Supplementary Data 1

Genes (43): OXGR1, TMEM119, KLHDC8A, FDXR, PEX7, TAF3, GDF10, UTP25, ACTG2, B3GALT2, GSTCD, IFT70A, CIMIP2C, DHODH, MED27, ZNF551, C1QTNF1, MLXIPL, PDGFD, PRUNE1, FLYWCH1, SMOC2, SPSB2, SSUH2, ZNF354A, TADA1, ZNF446, PMEPA1, COCH, PIGM, ODF1, WDR27, ADAMTS7, DUS3L, TRRAP, DSCAML1, PEX6, NASP, EHMT1, FOXP2, AZI2, TAC3, KATNAL1
Column: 41392_2023_1511_MOESM2_ESM.xlsx-E6b_Regulatory_unit_top_genes-Unnamed_1753
Caption: to various clusters using well-established sets of marker genes (Fig. 3c and Supplementary Data **1**)  Supplementary Data 1

Genes (36): WNT2B, NEIL1, ACBD4, ARHGEF4, THAP3, MAGI2, PDCD11, C11orf52, TLDC2, ZNF749, ZC3H14, PIBF1, CDH7, PARP16, ZNF92, PIAS4, PITPNM1, PI3, GMPR, TMEM132A, BPIFB2, ZNF584, ZNF667, RASA3, ZNF257, NR2C1, ZNF250, KLHL32, RPRML, CD40LG, MT1H, GLYATL1, PCYT1B, MIB2, SERPINI2, PRRT3
Column: 41392_2023_1511_MOESM2_ESM.xlsx-E6b_Regulatory_unit_top_genes-Unnamed_1754
Caption: to various clusters using well-established sets of marker genes (Fig. 3c and Supplementary Data **1**)  Supplementary Data 1

Genes (46): ZNF84, FGFBP2, F2R, PRF1, FGF10, PLCL1, C16orf86, PODN, CLU, VSTM4, GNLY, KCNT1, TBX21, GSC, KLRD1, CTSK, MMP2, ABCA8, CORIN, BGN, SVOPL, KLRG1, FIGN, PTGDS, IL18RAP, COL14A1, C1QTNF7, NKG7, NUDT11, COL6A3, LTN1, NAA60, ARHGEF2, FREM1, NIPAL1, MRC2, TCAF2, CD247, GJA4, ATP1B2, LAMA2, HDC, PDGFRB, RGN, SHLD3, MACROH2A2
Column: 41392_2023_1511_MOESM2_ESM.xlsx-E6b_Regulatory_unit_top_genes-Unnamed_1755
Caption: to various clusters using well-established sets of marker genes (Fig. 3c and Supplementary Data **1**)  Supplementary Data 1

Genes (41): DYTN, ITGA8, LHFPL3, ALKAL1, RAI14, TARS2, B4GALT6, GLDC, NOVA1, PYCARD, IRAK3, RHOH, ZNF625, KISS1, WDR86, ACTG2, DIAPH3, E2F1, GP9, SAMD3, KIF1B, FKBP7, RUNX1T1, VCPKMT, MMRN2, SYNM, ARL14EP, E2F2, MACIR, PLOD1, RRP15, C18orf32, ZNF804A, DTX3, AADAC, SPEG, ANKRD49, ADAMTS5, FANCA, INSM1, DNAI3
Column: 41392_2023_1511_MOESM2_ESM.xlsx-E6b_Regulatory_unit_top_genes-Unnamed_1756
Caption: to various clusters using well-established sets of marker genes (Fig. 3c and Supplementary Data **1**)  Supplementary Data 1

Genes (41): ADH1A, RMND1, IFIT2, FIBIN, LANCL3, GLMN, TTLL4, DAGLA, RAD51B, SIAH3, KCNA1, UACA, CALHM6, TF, P2RY13, ELMOD2, DCLRE1B, SMIM8, TMEM100, ZNF568, TFAP2C, ANP32D, GOLGA5, IQSEC3, KRT16, GTSF1, KRT2, ZMYND15, EGFL6, PTGIS, C17orf100, ZNF813, HSPB3, ZNF331, GAPT, ARMCX5, COMMD10, C2orf72, NTF3, ZNF35, GLYATL2
Column: 41392_2023_1511_MOESM2_ESM.xlsx-E6b_Regulatory_unit_top_genes-Unnamed_1757
Caption: to various clusters using well-established sets of marker genes (Fig. 3c and Supplementary Data **1**)  Supplementary Data 1

Genes (35): SPTSSB, SACK1D, NOX1, SMYD5, NCALD, GMIP, CD1E, RIN3, ALG9, HSF2, CAPN14, DNAJC5B, CNTN5, VNN1, LEMD1, PRR7, FKBP7, CBS, WDFY4, S100B, RGS5, ITGB7, SLC6A8, NTRK3, AGFG2, TMIGD2, NFASC, IL1R2, CDK8, FMN1, GNG8, TXN, SYDE2, CALCA, DNAJC12
Column: 41392_2023_1511_MOESM2_ESM.xlsx-E6b_Regulatory_unit_top_genes-Unnamed_1758
Caption: to various clusters using well-established sets of marker genes (Fig. 3c and Supplementary Data **1**)  Supplementary Data 1

Genes (38): BMF, SPATS2, ZNF398, EPB41L5, CD80, ARHGEF9, KIF21B, CYP2A6, MUS81, CLGN, PIGL, PRPF39, GMIP, GRK4, DAPK1, KBTBD3, DHODH, CLCN5, HEATR1, EFNB2, RFT1, EIF3CL, POU6F1, ZNF140, DGKQ, ZBTB8A, AHCTF1, FNTB, ATAD3C, CDC37L1, CBLL1, ZNF620, MYADM, CREB3L4, SIRAL2, RAB3A, TIGD6, ZNF717
Column: 41392_2023_1511_MOESM2_ESM.xlsx-E6b_Regulatory_unit_top_genes-Unnamed_1759
Caption: to various clusters using well-established sets of marker genes (Fig. 3c and Supplementary Data **1**)  Supplementary Data 1

Genes (40): RHBDD1, SLC26A11, KIAA1586, RFC4, KCNA7, EVA1A, ABCA6, SMYD3, SDCCAG8, SDR42E1, GDF5, POGLUT1, SLC24A3, SARS2, MIA, NAT10, USP35, FGFR4, C5orf34, C1QTNF7, GRAP2, ADPRM, ARRDC5, TIMM22, CLDN22, LOXL4, CRHBP, MVD, HRH4, NR2C2AP, CEACAM7, GGACT, BGN, MOSMO, CLP1, ALKBH6, EPHA4, C1orf210, TESK2, GLI4
Column: 41392_2023_1511_MOESM2_ESM.xlsx-E6b_Regulatory_unit_top_genes-Unnamed_1760
Caption: to various clusters using well-established sets of marker genes (Fig. 3c and Supplementary Data **1**)  Supplementary Data 1

Genes (37): ZNF100, SPTBN2, CA3, MSH2, HS3ST3B1, MUTYH, FNTB, MLYCD, ATP11C, EDIL3, PHETA2, KDM5D, STYK1, RANBP10, DSG3, ARVCF, MGA, ANO8, ZNF584, YAE1, MTM1, TNNT1, ZNF786, KLF12, CENPP, DENND1A, SLC6A20, BCAR3, DAGLB, MKS1, ETFBKMT, TIRAP, MMP13, LLGL2, BCL9, EVL, ZNF282
Column: 41392_2023_1511_MOESM2_ESM.xlsx-E6b_Regulatory_unit_top_genes-Unnamed_1761
Caption: to various clusters using well-established sets of marker genes (Fig. 3c and Supplementary Data **1**)  Supplementary Data 1

Genes (42): ESS2, POLE4, PGAP3, B3GLCT, SETD2, PDE6B, TTC34, FTSJ3, RBM43, ELAPOR2, APOD, TCEAL7, RAB5B, TMEM100, PPP1R26, TSPAN31, ZFHX2, FIZ1, ZMYM3, ADAMTS1, SLC2A9, VAC14, PLCD1, SMG5, TEF, FBRS, SPARC, KLHL28, CASC3, MORC2, FREM2, PSTK, ZNF212, ARHGEF6, ARVCF, SH3D19, NCAPH, SLC29A2, IL6R, GPR34, SEPHS1, COL8A1
Column: 41392_2023_1511_MOESM2_ESM.xlsx-E6b_Regulatory_unit_top_genes-Unnamed_1762
Caption: to various clusters using well-established sets of marker genes (Fig. 3c and Supplementary Data **1**)  Supplementary Data 1

Genes (40): ZNF790, NPM2, CDK14, LAYN, SHH, KMT2D, ENPP2, CLDN23, STAT1, UGT2B11, SIT1, TP63, ZNF45, EOMES, ATAD5, KHK, POLR2D, ARG2, USP48, UHRF2, ST6GALNAC3, COL6A6, ANKRD49, UBALD1, TM4SF5, NPY4R, EEF1AKMT3, AR, SLC41A1, VAV2, FAM153A, RGS5, WTIP, NR2C1, TIMELESS, NOTCH4, DEPDC7, RBM34, ETV5, ZSCAN22
Column: 41392_2023_1511_MOESM2_ESM.xlsx-E6b_Regulatory_unit_top_genes-Unnamed_1763
Caption: to various clusters using well-established sets of marker genes (Fig. 3c and Supplementary Data **1**)  Supplementary Data 1

Genes (37): LHFPL6, ZNF281, KIF20B, MYO3B, TBC1D10A, RNF183, SERPINI1, SNAI2, STEEP1, TRMT1, ZNF746, HMGCS2, C10orf88, POLR3F, TMEM39B, ATP7A, ZNF559, SUSD3, POMGNT2, TSLP, TMEM74B, CUTC, ATP9A, UGT1A8, DHX33, ZGLP1, BUD13, MOGS, MTG1, PTPN14, PRELID2, SERINC5, VCPKMT, ABRAXAS1, CDH6, RIPOR1, EVL
Column: 41392_2023_1511_MOESM2_ESM.xlsx-E6b_Regulatory_unit_top_genes-Unnamed_1764
Caption: to various clusters using well-established sets of marker genes (Fig. 3c and Supplementary Data **1**)  Supplementary Data 1

Genes (35): POFUT4, ZNF619, KLHL35, RASD1, HDC, PRRG3, ENTPD8, PHOSPHO1, ADAMTSL5, FAM111B, UBOX5, JADE3, NRG2, ZNF543, FRS3, SLITRK5, ZNF181, ZNRF2, SLC16A8, ZNF569, PPP1R16B, PTGS1, TMEM86B, TLR5, PMS1, SFTPB, BAZ1B, BICRAL, ITGB5, MSRB2, LRP12, KANK3, NAB2, PCGF6, TKTL2
Column: 41392_2023_1511_MOESM2_ESM.xlsx-E6b_Regulatory_unit_top_genes-Unnamed_1765
Caption: to various clusters using well-established sets of marker genes (Fig. 3c and Supplementary Data **1**)  Supplementary Data 1

Genes (39): ERMAP, NOXA1, DMGDH, LRIG3, FOXG1, VAV2, WWC2, FRMD8, AP1S3, ZNF346, PRDM8, TIMM29, S100PBP, USP49, PRKAB2, ADD1, GATC, WNK4, BTBD7, TOP3B, ALKAL1, ZNF182, ZCCHC8, LASP1NB, NRG2, WDR75, OCA2, PALS1, ZMYM5, BAG4, MTRR, RMND5B, WDR36, SLC34A2, MYH10, STX1A, TADA2A, P2RY11, RAP1GDS1
Column: 41392_2023_1511_MOESM2_ESM.xlsx-E6b_Regulatory_unit_top_genes-Unnamed_1766
Caption: to various clusters using well-established sets of marker genes (Fig. 3c and Supplementary Data **1**)  Supplementary Data 1

Genes (39): RIC8B, MEMO1, OR52H1, LBR, PDE12, NID1, TRPM7, UIMC1, POLG2, SF3B1, CELF5, UBE3A, AP3B2, STAB1, MST1, DNASE1, ASAH2B, USP49, ASH1L, PKN3, RNF214, CMKLR1, ZNF19, DNASE1L1, NEU4, LRRC17, ANAPC1, LUC7L3, CDC23, CXCL5, UGT1A8, STRN3, PJA2, NOC3L, CPNE7, CNKSR3, H2BC5, SYT11, VIPR1
Column: 41392_2023_1511_MOESM2_ESM.xlsx-E6b_Regulatory_unit_top_genes-Unnamed_1767
Caption: to various clusters using well-established sets of marker genes (Fig. 3c and Supplementary Data **1**)  Supplementary Data 1

Genes (40): SLC13A4, OPHN1, GRID1, MITF, IL36R, ZNF846, AMPD3, F13A1, SETD7, SYNJ1, ADCK5, AGPAT1, RNASEK, NFXL1, REPS2, ZNF7, ARMC6, TMEM65, GRIA3, ACAD10, IGHMBP2, ACOT1, LONRF1, TNFRSF11B, FMNL3, KCTD17, DYM, BCL2L2, GCC1, SLC28A2, KREMEN1, NUDT4, ZCCHC4, CLEC2B, TNS1, NEO1, ZBTB26, RELT, LAMB3, SLC6A8
Column: 41392_2023_1511_MOESM2_ESM.xlsx-E6b_Regulatory_unit_top_genes-Unnamed_1768
Caption: to various clusters using well-established sets of marker genes (Fig. 3c and Supplementary Data **1**)  Supplementary Data 1

Genes (45): LARS2, SYTL5, UBE4A, LRFN4, ADNP, GDAP2, TRIM25, WNT3, MPP3, RIN2, FAM168B, ZNF217, VTI1A, ADAMTS6, CBX6, ZNF839, PDZD8, ZNF543, ZNF717, PER2, ARHGEF40, TMEM41B, PAQR7, TENT4A, FAM184A, ZNF678, ZNF74, IPPK, CDC42, BBC3, RBM18, ANKEF1, HNRNPH1, DCUN1D2, EPS15, TRIM39, PPP6C, SLC25A21, C1orf56, LETM1, GXYLT2, CTNNB1, NDRG3, ASPHD2, FAM13B
Column: 41392_2023_1511_MOESM2_ESM.xlsx-E6b_Regulatory_unit_top_genes-Unnamed_1769
Caption: to various clusters using well-established sets of marker genes (Fig. 3c and Supplementary Data **1**)  Supplementary Data 1

Genes (46): SPOCK3, PHETA2, NHLRC1, MPZL2, NOA1, SYTL1, TGDS, KEL, LARGE2, DRICH1, ODR4, CHST10, SAFB2, EPHB3, CPT1C, PERP, JAGN1, RPA1, LAYN, CASP14, CSRP2, ZNF397, CLU, MTCH1, SLC71A1, NUP35, CYP2A13, KRT2, SULT2B1, ALG6, OAT, EMC1, EYA2, ARHGAP24, SAMTOR, SLITRK5, CLCA4, TAF6L, ADH7, TGIF2, IKZF5, PRB1, BRICD5, ZDHHC14, ATP10D, RIC8B
Column: 41392_2023_1511_MOESM2_ESM.xlsx-E6b_Regulatory_unit_top_genes-Unnamed_1770
Caption: to various clusters using well-established sets of marker genes (Fig. 3c and Supplementary Data **1**)  Supplementary Data 1

Genes (38): IGSF10, TMEM222, P2RY13, SAMD9, ATP6V1B1, ZNF790, ANO5, DVL2, FMN1, AMN, RYR3, SRPX, THAP2, ZG16B, LGALS7B, TRANK1, CSRNP2, LRP3, PLA2G4C, BRWD1, POLN, PBLD, KLRC4, BICC1, PASK, B3GAT2, TMEM144, ATP6V1G3, NPTX1, PAQR7, GRPR, FAM149A, SNX29, SELP, GPR61, LRRC36, APOE, DCLRE1A
Column: 41392_2023_1511_MOESM2_ESM.xlsx-E6b_Regulatory_unit_top_genes-Unnamed_1771
Caption: to various clusters using well-established sets of marker genes (Fig. 3c and Supplementary Data **1**)  Supplementary Data 1

Genes (44): SLC1A1, SWT1, WDR73, PCYOX1L, GATA2, SEC16B, BACE1, NIPA1, FAM111B, ZC3H7B, ANGEL2, CDA, MS4A14, COL21A1, SIRT3, POMT2, RAPGEF6, SLC45A3, GNA14, BCL2L2, CAP2, GPR35, H2AC17, SIRT1, ZNF605, PDE1A, WDR75, POU2F2, CSGALNACT1, TYSND1, ADAP1, LRRC47, AGO1, ENTR1, NEDD4L, KALRN, P3H2, MAK, TEX261, ASIC3, CTIF, CRY2, C4orf36, PIEZO1
Column: 41392_2023_1511_MOESM2_ESM.xlsx-E6b_Regulatory_unit_top_genes-Unnamed_1772
Caption: to various clusters using well-established sets of marker genes (Fig. 3c and Supplementary Data **1**)  Supplementary Data 1

Paper: PMC10256976 (part 33 of 42)
